Paper: PMC10363146 (part 5 of 27)
Source: Rummagene, which extracts columns of genes from supplementary tables. Genes are given as human symbols even where the study used another organism, and not in the table's order.

Column: 41598_2023_38681_MOESM1_ESM.pdf-343-CDK2
Caption: statistically significant increase of Myc in normal compared to tumour tissue (Supplementary file, Fig. **S1**)  Supplementary Information
Genes (26): APOLD1 CASP7 CMIP CSF2RB FAM110C FBN2 GBP1 HEATR1 IFFO2 IL1R1 LRRC32 MAPK6 MMP25 MT1B NONO PIEZO1 PLA2G2A PPAN-P2RY11 RALGDS RILPL2 SERPINB2 SUPT6H TMPRSS4 TRAM2 XIRP1 ZC3H12A

Column: 41598_2023_38681_MOESM1_ESM.pdf-343-GABRG3
Caption: statistically significant increase of Myc in normal compared to tumour tissue (Supplementary file, Fig. **S1**)  Supplementary Information
Genes (26): ABCF1 C11orf24 CD300LB CDC42EP2 CFH CLEC4A CLSPN CSF1R DNMT1 DUOXA1 DYNC1I1 EPB41L2 HCK HK1 IGSF21 KCTD11 MOB3C NKX6-3 PTPN1 RAI14 SCN9A SIGLECL1 SIRAL2 TMEM184B USP36 ZFPM2

Column: 41598_2023_38681_MOESM1_ESM.pdf-343-TNFSF11
Caption: statistically significant increase of Myc in normal compared to tumour tissue (Supplementary file, Fig. **S1**)  Supplementary Information
Genes (26): ACTN1 AMPD2 ARID3B CAMK4 CCDC184 CLASP1 DCBLD1 ETF1 FAM20A GADD45B KALRN KIF3C LRRC59 LYAR MAT2A MLKL NUP62 PRPF38A RAB35 RNF217 SEC24D SLC25A43 SLCO1B1 TGFB3 TWIST2 ULBP2

Column: 41598_2023_38681_MOESM1_ESM.pdf-344-Unnamed_0
Caption: statistically significant increase of Myc in normal compared to tumour tissue (Supplementary file, Fig. **S1**)  Supplementary Information
Genes (26): ANKLE2 ARHGAP23 ATP2B4 CHST11 DHH DHX38 DSE FTO GABRP GPR161 HSPA14 IDI2 INKA2 INSIG2 KLF2 KLK7 LAIR1 MEGF10 MS4A4A MTERF4 ORC1 P2RY2 RAD51D SIGLEC9 TRPV2 UROC1

Column: 41598_2023_38681_MOESM1_ESM.pdf-344-GBX1
Caption: statistically significant increase of Myc in normal compared to tumour tissue (Supplementary file, Fig. **S1**)  Supplementary Information
Genes (26): BMP2K C17orf107 CASP1 CBFA2T3 CD53 CD80 CFHR2 F9 FAM216B FES FSTL3 IL24 KIF23 LIF MGAT2 MRTFA MSL1 MTHFD2 MYOCD PLEKHG1 SPARC TEAD4 TMCO5A YARS1 YEATS2 ZFP69B

Column: 41598_2023_38681_MOESM1_ESM.pdf-344-DNAJB8
Caption: statistically significant increase of Myc in normal compared to tumour tissue (Supplementary file, Fig. **S1**)  Supplementary Information
Genes (27): BAZ2A BHLHE41 C3AR1 CCR1 CD163 CFLAR CHSY3 COL12A1 FGD5 FUT4 GBGT1 GPLD1 GRXCR2 HDC IFNAR2 KMT5A MAPRE1 NFE2 NFKB2 OR13J1 PPM1F PXDC1 R3HDM1 SDE2 SUN2 UBL4B WDR33

Column: 41598_2023_38681_MOESM1_ESM.pdf-344-RNASE1
Caption: statistically significant increase of Myc in normal compared to tumour tissue (Supplementary file, Fig. **S1**)  Supplementary Information
Genes (26): ADCY3 C19orf38 CAVIN1 CDH11 CDKN2B CFHR5 DRD3 ESPL1 ETV6 IPMK ITGAM MKI67 PDE2A PIEZO2 PIK3R1 PLEKHG2 RBM28 RNASEH1 SF3B3 SLC16A1 SNX32 SRSF4 SST TEKTL1 TRIM9 UGGT1

Column: 41598_2023_38681_MOESM1_ESM.pdf-344-LAMC3
Caption: statistically significant increase of Myc in normal compared to tumour tissue (Supplementary file, Fig. **S1**)  Supplementary Information
Genes (27): AKIRIN1 ATF7 CFP COL15A1 CXCR5 DIAPH2 DLX5 EIF2AK3 ERC1 GRM7 IER2 KLF16 LHFPL2 NCF2 NDNF NFATC1 NRP1 PDGFB PHLDB1 POLE2 RASGRP4 SCAF4 SIGLEC10 SLCO2B1 SMARCAL1 TCF7L1 TNC

Column: 41598_2023_38681_MOESM1_ESM.pdf-344-ZNF496
Caption: statistically significant increase of Myc in normal compared to tumour tissue (Supplementary file, Fig. **S1**)  Supplementary Information
Genes (24): CD276 CD4 CFAP45 CHD8 DNAI2 DRGX GPR84 JAG1 MAP3K8 MTA2 MTNR1B MYH9 NPPA NXPE3 POTEM RTL6 SAMD8 SART3 SLIT3 SMOX STAT4 TBC1D2B TECPR1 TRA2B

Column: 41598_2023_38681_MOESM1_ESM.pdf-344-CHD4
Caption: statistically significant increase of Myc in normal compared to tumour tissue (Supplementary file, Fig. **S1**)  Supplementary Information
Genes (25): AGFG1 CDC45 COTL1 DACH2 FOXJ2 GNB1 LMCD1 MAFK MEF2D MYOF NCOR2 PHLDA2 PRAMEF14 RRAD SIGLEC5 SIRPB1 SLC24A4 TANC2 TAS2R31 TASL TGFB1 TLN1 TNFAIP2 TRIM6 ZSWIM4

Column: 41598_2023_38681_MOESM1_ESM.pdf-344-GRK5
Caption: statistically significant increase of Myc in normal compared to tumour tissue (Supplementary file, Fig. **S1**)  Supplementary Information
Genes (26): ACBD3 ADAMTS2 APLNR ARHGAP17 ARID3C ATXN7L3 CASP10 FBLIM1 FBXO42 LUZP4 LZTS1 MCEMP1 MFGE8 MPEG1 PCDH12 PDCD1LG2 PDIA5 RASD1 SENP1 SH3PXD2A SLC7A1 SMTN STX11 TCP11L1 VCL YWHAG

Column: 41598_2023_38681_MOESM1_ESM.pdf-344-DDR2
Caption: statistically significant increase of Myc in normal compared to tumour tissue (Supplementary file, Fig. **S1**)  Supplementary Information
Genes (26): ADAP2 BIRC3 CCL23 CD86 CTXN2 DCHS1 DNAH12 ITGB1BP2 KPNA2 LCP2 LILRB1 MATN1 NDST2 OR2W3 PDGFRB PSMD1 RASSF1 RBM17 TANGO6 TBXAS1 TERF2 TRAF1 UBN1 UGDH USP18 VSIG4

Column: 41598_2023_38681_MOESM1_ESM.pdf-344-FBN1
Caption: statistically significant increase of Myc in normal compared to tumour tissue (Supplementary file, Fig. **S1**)  Supplementary Information
Genes (26): C1R C1orf198 ELL2 EOGT EPAS1 ITGA5 KIAA1210 LRP1 LYN MNDA MTF1 NPHS1 OR1L6 PCDHB3 PCDHGB6 PELO PER1 RASGRP2 RRM2 SKOR1 SP100 TBC1D10A TRIP12 UBC VGLL3 ZNF423

Column: 41598_2023_38681_MOESM1_ESM.pdf-344-C1S
Caption: statistically significant increase of Myc in normal compared to tumour tissue (Supplementary file, Fig. **S1**)  Supplementary Information
Genes (24): ARHGEF19 CATSPERB COL6A3 DENND3 FCHSD2 GLIPR2 GPATCH2 H6PD HNRNPA3 ITPKB LMNB1 MYH2 OR6C2 PARVA PIAS4 PMP22 PTBP1 RASIP1 RBM8A RHO SH3PXD2B SYNJ2 ZBTB2 ZNF281

Column: 41598_2023_38681_MOESM1_ESM.pdf-345-Unnamed_0
Caption: statistically significant increase of Myc in normal compared to tumour tissue (Supplementary file, Fig. **S1**)  Supplementary Information
Genes (12): ADAMTS7 ARID5B CSF1 IPO4 ITPRIPL1 KLF10 LDLRAD3 MCL1 NOCT PFKFB3 SPRY1 TMEM39A

Column: 41598_2023_38681_MOESM1_ESM.pdf-345-PDYN
Caption: statistically significant increase of Myc in normal compared to tumour tissue (Supplementary file, Fig. **S1**)  Supplementary Information
Genes (25): B3GNT5 C1QC CBX6 CLEC2B DUSP5 EEIG2 EGR1 FAM43A JUN LGI2 LYPD5 MIDN MXD1 NFIL3 PRDM13 PRXL2C QSOX2 RIOK1 RUFY4 RXFP1 SCD SULT1B1 TINF2 TRIM5 WDR26

Column: 41598_2023_38681_MOESM1_ESM.pdf-345-SGK269
Caption: statistically significant increase of Myc in normal compared to tumour tissue (Supplementary file, Fig. **S1**)  Supplementary Information
Genes (25): ADM ALS2 CKAP4 COL4A2 CREM DAPP1 EMP1 F13B FKBP10 GMEB2 H2BC13 HPS3 JCAD KCNJ8 NAB2 NUP98 OLFML2B PUS7 RHOB SAMHD1 STC1 TOE1 WDR43 ZFP36 ZFX

Column: 41598_2023_38681_MOESM1_ESM.pdf-345-TYMS
Caption: statistically significant increase of Myc in normal compared to tumour tissue (Supplementary file, Fig. **S1**)  Supplementary Information
Genes (25): ADH1A AGO2 CHSY1 EGR3 FCGR2C FOSL2 GALC HES1 IFNA6 IL4I1 JAML LRRC42 MPO MYO1G OR13G1 PCDHGC3 PHF19 PPRC1 RELA SDS SLFN11 STEAP4 TNFSF13B TPM4 TRIM47

Column: 41598_2023_38681_MOESM1_ESM.pdf-345-PRC1
Caption: statistically significant increase of Myc in normal compared to tumour tissue (Supplementary file, Fig. **S1**)  Supplementary Information
Genes (26): ADAM17 AREG CBLB DOT1L ELL FOSL1 FOXC2 GJD3 HNRNPH1 LCP1 METAP2 MMP14 MT1X NLRC4 PRIMA1 SERTAD1 SIK1 SLC2A3 TACC3 TMEM109 TNFAIP3 TNP1 TTLL4 WDR47 WEE1 ZBTB46

Column: 41598_2023_38681_MOESM1_ESM.pdf-345-ARHGAP11B
Caption: statistically significant increase of Myc in normal compared to tumour tissue (Supplementary file, Fig. **S1**)  Supplementary Information
Genes (24): ARHGDIB ATF3 CD300C CDKN1A CMKLR1 CPB2 CYBB FUS GLI3 HNRNPF IFNA13 ITLN2 ITPRIP LAMA1 MS4A6A NR4A3 PIM1 PKD1L1 RPS6KC1 S1PR3 SEMA4B SLC2A14 SOCS3 TMEM255B

Column: 41598_2023_38681_MOESM1_ESM.pdf-345-PDK1
Caption: statistically significant increase of Myc in normal compared to tumour tissue (Supplementary file, Fig. **S1**)  Supplementary Information
Genes (27): APOL3 ARPC2 BCL6 BEST1 CCDC116 CCL11 CPSF7 CYFIP1 ETS1 FOS FYN GGCX HAL HIVEP2 KDM5B MIDEAS NFE2L2 NFKBIA NYNRIN PAMR1 PLK2 POLR2D SAP30 THRAP3 TRIB1 WTAP ZNF641

Column: 41598_2023_38681_MOESM1_ESM.pdf-345-DISC1
Caption: statistically significant increase of Myc in normal compared to tumour tissue (Supplementary file, Fig. **S1**)  Supplementary Information
Genes (26): ABCB6 ABL1 BAZ1A CCR8 CD93 CDC42EP4 CSRNP1 DAXX DDX3X EML3 GATA6 GNA13 HBEGF KBTBD2 KCMF1 KLF6 MC2R MCM3AP MTHFR NAMPT NOLC1 NOP56 PHLDA1 PLBD2 TXLNG UCK2

Column: 41598_2023_38681_MOESM1_ESM.pdf-345-DNAJC18
Caption: statistically significant increase of Myc in normal compared to tumour tissue (Supplementary file, Fig. **S1**)  Supplementary Information
Genes (27): ACKR5 ADAMTS4 ADGRA2 AOC3 CD33 CIC DDX21 EIF4A3 FAM107A GAL3ST4 GPR4 HDLBP INPP5D KIF18A LRFN1 MYLK NEMP2 NOS3 PANX1 PRTN3 RBM12 RBMS1 SERPINE2 STIL THOC5 TMEM185B TMEM217

Column: 41598_2023_38681_MOESM1_ESM.pdf-345-PASK
Caption: statistically significant increase of Myc in normal compared to tumour tissue (Supplementary file, Fig. **S1**)  Supplementary Information
Genes (25): ARL5B ATP10A BHLHE40 CCN1 CHFR CHIC2 CRLF3 DCTN1 DUSP1 DYSF IRAK2 IRF9 LILRA1 LONRF3 LTB4R2 PDE3A PRKCB RXFP2 SDC3 SHROOM4 SPRED3 STAT3 USP37 VMP1 ZFP36L1

Column: 41598_2023_38681_MOESM1_ESM.pdf-345-RRM2
Caption: statistically significant increase of Myc in normal compared to tumour tissue (Supplementary file, Fig. **S1**)  Supplementary Information
Genes (24): CALHM5 CCL2 CDC6 CEBPD CLC CYRIA DBH DUSP6 ETS2 FMO3 FRZB FSCN1 GPR3 HSPG2 ICAM1 JUNB MARVELD1 MB21D2 NRBP1 PML SLC2A6 SPIDR TMEM154 TNFRSF10A

Column: 41598_2023_38681_MOESM1_ESM.pdf-345-NNMT
Caption: statistically significant increase of Myc in normal compared to tumour tissue (Supplementary file, Fig. **S1**)  Supplementary Information
Genes (13): ADAMTS1 AGO3 CDC42EP3 EIF4H ELK4 EML1 KLHL5 MYO1F OR4N4 PLD5 SLC1A4 SLC35G2 SUPT7L

Column: 41598_2023_38681_MOESM1_ESM.pdf-346-Unnamed_0
Caption: statistically significant increase of Myc in normal compared to tumour tissue (Supplementary file, Fig. **S1**)  Supplementary Information
Genes (25): ALKBH1 CHMP1B EPB42 GPC6 HBB MED30 MIMS1 MMRN1 MRPL33 NAF1 NMD3 P2RY14 PYGL RRM2B S100A12 S1PR3 SNX31 SYNCRIP TGM2 TMEM50B TMEM68 WDR3 ZBTB25 ZHX2 ZNF331

Column: 41598_2023_38681_MOESM1_ESM.pdf-346-OSMR
Caption: statistically significant increase of Myc in normal compared to tumour tissue (Supplementary file, Fig. **S1**)  Supplementary Information
Genes (27): AJUBA ANG ARL6IP6 ATP13A3 CSE1L E2F5 HBD IER3 MIPOL1 NIPAL1 NR4A2 NUCLEOLIN PCDHGB1 PNRC1 PRPF4 RPS3A SERPINE1 SH3BP5 SIRPD TAF2 TGFA TMED10 TMEM43 YRDC ZNF143 ZNF649 ZNF830

Column: 41598_2023_38681_MOESM1_ESM.pdf-346-PABPC3
Caption: statistically significant increase of Myc in normal compared to tumour tissue (Supplementary file, Fig. **S1**)  Supplementary Information
Genes (26): AHSP CATSPERG CHD1 CNBP CNIH1 CNN3 EIF2S1 EMC2 EXT2 F2R FCAR GATA1 GLIPR1L2 MCMBP MED17 NCOA7 NUP153 NUP160 PTP4A1 RAD21 RPS12 SAMD4A SAV1 SRSF3 TBCCD1 YY1

Column: 41598_2023_38681_MOESM1_ESM.pdf-346-KLF4
Caption: statistically significant increase of Myc in normal compared to tumour tissue (Supplementary file, Fig. **S1**)  Supplementary Information
Genes (23): ACTR10 ACVR1C ASNSD1 CA1 CCT4 GLT1D1 HBM HEMGN LATS2 MARS2 NUAK2 NXT1 PALM2AKAP2 PPP1R2B PRMT5 PSEN1 RPS29 SLC16A2 SOX7 TAF1D TFPI TIMP4 UGCG

Column: 41598_2023_38681_MOESM1_ESM.pdf-346-TSC22D2
Caption: statistically significant increase of Myc in normal compared to tumour tissue (Supplementary file, Fig. **S1**)  Supplementary Information
Genes (25): ACTL6A ARMC10 CALCR CH25H CXCL3 EIF3H GABPB1 GCH1 GOLGA5 GPD2 HILPDA HMGN4 LAPTM4B NETO2 PLAC8 RPL10A RPS13 SF1 SIRT1 SLC2A1 SMNDC1 SRSF12 ST8SIA6 UTP18 ZC3H15

Column: 41598_2023_38681_MOESM1_ESM.pdf-346-PTPRE
Caption: statistically significant increase of Myc in normal compared to tumour tissue (Supplementary file, Fig. **S1**)  Supplementary Information
Genes (26): ABCC9 ARIH1 ATF2 CCNI CLCF1 DCP1A EGLN3 EIF1B EREG HIPK3 HSD17B7 HSPA5 MALT1 MCFD2 NARS2 NGDN ORM1 PAG1 PDIA6 PLSCR4 SEH1L SPRED2 TM9SF1 UAP1 VDAC2 YWHAZ

Column: 41598_2023_38681_MOESM1_ESM.pdf-346-SRGN
Caption: statistically significant increase of Myc in normal compared to tumour tissue (Supplementary file, Fig. **S1**)  Supplementary Information
Genes (24): AKAP14 CGRRF1 CPE FYTTD1 H3-5 KDM6B LDLR MPIG6B PATL1 PCNP RNF139 RPL30 RPS6KA5 SLC9B2 SNAPC1 SRSF7 SSRP1 STAG1 TCP1 TIMM9 TOX4 XKR9 ZBTB11 ZFAND1

Column: 41598_2023_38681_MOESM1_ESM.pdf-346-PPBP
Caption: statistically significant increase of Myc in normal compared to tumour tissue (Supplementary file, Fig. **S1**)  Supplementary Information
Genes (24): CD109 DEPP1 DERL1 EIF3E FHL2 GNL3 GPR135 HRH1 HSP90B1 HSPD1 IL1B ING1 IPO5 LMAN1 NKX3-1 NUDCD1 PM20D2 PNP PPM1D PPP2R1B RHAG RPL7 SLC25A32 TEX10

Column: 41598_2023_38681_MOESM1_ESM.pdf-346-RBM15
Caption: statistically significant increase of Myc in normal compared to tumour tissue (Supplementary file, Fig. **S1**)  Supplementary Information
Genes (25): ACKR3 CCL20 EIF3J FMO2 GPATCH2L HIF1A HNRNPK IL1RAP IL4R LDHAL6B LRP12 MAFF MTUS1 NABP1 NUP58 PAK1IP1 PCDHGB2 PNO1 PTPN12 SNW1 THBS1 TMEM209 TSLIG2 ZBTB21 ZNF460

Column: 41598_2023_38681_MOESM1_ESM.pdf-346-SPRY2
Caption: statistically significant increase of Myc in normal compared to tumour tissue (Supplementary file, Fig. **S1**)  Supplementary Information
Genes (25): ALAS2 APEX1 EDIL3 ERO1A FMN2 H3-3B IL36R NIP7 NT5E PABPC1 POU4F2 RBM7 RLF RNASE4 SEL1L SLC39A6 SLC43A3 SUPT3H TCEA1 TFRC TMEM74 TRMT5 UBA2 URB2 WASHC5

Column: 41598_2023_38681_MOESM1_ESM.pdf-346-PPP1R15B
Caption: statistically significant increase of Myc in normal compared to tumour tissue (Supplementary file, Fig. **S1**)  Supplementary Information
Genes (26): ADAMTS9 ALG9 C2CD4B CCT2 CLDND1 COX8C CUL4B EBAG9 EXOC6 FPR2 GEM HNRNPC NFYA NSMAF NUP35 RAB2A RBMXL1 SCNN1G SENP2 SLC22A3 TAF4B TATDN1 TBPL1 TES TMEM67 UBIAD1

Column: 41598_2023_38681_MOESM1_ESM.pdf-347-Unnamed_0
Caption: statistically significant increase of Myc in normal compared to tumour tissue (Supplementary file, Fig. **S1**)  Supplementary Information
Genes (24): ACVR1C ADAM17 ASNSD1 BAZ1A CCT2 EXOC6 GCH1 HSPD1 IER3 IL36R LDHAL6B MRPL33 P2RY14 PRPF4 RPL30 SAMD4A SEH1L SLC22A3 STAT3 STEAP4 SYNCRIP TPP1 XKR9 ZCCHC2

Column: 41598_2023_38681_MOESM1_ESM.pdf-347-EXD2
Caption: statistically significant increase of Myc in normal compared to tumour tissue (Supplementary file, Fig. **S1**)  Supplementary Information
Genes (25): ANG CHIC2 DICER1 EIF2S1 EMC2 FMN2 GPC6 HMGN4 ICAM1 INSIG1 LDLRAD3 NEMP2 PCDHGB1 PDIA6 PNO1 PNP PNRC1 PSMC6 RPS12 SEL1L SERPINE1 SIK1 TGM2 ZBTB25 ZC3H14

Column: 41598_2023_38681_MOESM1_ESM.pdf-347-OR2L13
Caption: statistically significant increase of Myc in normal compared to tumour tissue (Supplementary file, Fig. **S1**)  Supplementary Information
Genes (26): ANKRD46 CHMP1B CLC F2R HBD HIF1A NUP35 ORM1 PALM2AKAP2 PCNX4 POLR2D PPP1R2B RND3 S1PR3 SAV1 SENP2 ST8SIA6 TAF1D TGFA TINF2 TM9SF1 TSC22D2 UBIAD1 UGCG ZNF410 ZNF649

Column: 41598_2023_38681_MOESM1_ESM.pdf-347-JHDM1D
Caption: statistically significant increase of Myc in normal compared to tumour tissue (Supplementary file, Fig. **S1**)  Supplementary Information
Genes (25): ADAMTS4 CA1 CALCR CNN3 CSF1 CYRIA DAD1 GATA1 GLT1D1 HBB MED30 NKX3-1 NMD3 NUP160 NXT1 PATL1 PCNP PPIL4 PUS3 RCOR1 RPL10A SLC43A3 TMEM209 UAP1 YRDC

Column: 41598_2023_38681_MOESM1_ESM.pdf-347-SLC39A9
Caption: statistically significant increase of Myc in normal compared to tumour tissue (Supplementary file, Fig. **S1**)  Supplementary Information
Genes (24): ACTR10 AHSP CAV1 CCN1 CHSY1 CREM EIF3E FOSL1 HIPK3 HNRNPC HPS3 LRP12 MT1X NOG PIM1 PM20D2 PSEN1 SIRPD SLC16A2 SLC25A32 STAG1 SULT1B1 TXNDC16 VDAC2

Column: 41598_2023_38681_MOESM1_ESM.pdf-347-IFITM2
Caption: statistically significant increase of Myc in normal compared to tumour tissue (Supplementary file, Fig. **S1**)  Supplementary Information
Genes (23): ACTL6A ARL5B ARMC10 EIF1 EPHA8 EREG ERRFI1 EXT2 FAM107A FYTTD1 GALC KCNJ8 MTUS1 PLAC8 PLSCR4 PPP2R1B PTP4A1 SERTAD1 SLC2A1 SUPT3H TNFAIP3 TOX4 UTP18

Column: 41598_2023_38681_MOESM1_ESM.pdf-347-INTS4L2
Caption: statistically significant increase of Myc in normal compared to tumour tissue (Supplementary file, Fig. **S1**)  Supplementary Information
Genes (24): ABCE1 ALAS2 ALKBH1 AREG ARID5B CCL20 ELL FMO2 GEM HSPA5 IPO5 JKAMP NFE2L2 NT5E PLK2 PPM1D PPP1R15B RELA RPS3A SNAPC1 TBPL1 USP37 VAPA YWHAZ

Column: 41598_2023_38681_MOESM1_ESM.pdf-347-NIPAL2
Caption: statistically significant increase of Myc in normal compared to tumour tissue (Supplementary file, Fig. **S1**)  Supplementary Information
Genes (23): AKAP14 APEX1 COX8C EIF1B GPATCH2L HBM MALT1 MARS2 MIPOL1 MMRN1 NAMPT NIPAL1 OSMR PAK1IP1 RBM7 RPS29 RRM2B S1PR1 SLC9B2 TCEA1 ZHX2 ZNF460 ZNF706

Column: 41598_2023_38681_MOESM1_ESM.pdf-347-GOLGA6A
Caption: statistically significant increase of Myc in normal compared to tumour tissue (Supplementary file, Fig. **S1**)  Supplementary Information
Genes (26): ALG9 BAG5 CD109 CUL4B EDIL3 EIF4A3 HNRNPF LAPTM4B MAPK1IP1L NETO2 NIP7 PCDHGB2 PUM3 PUS7 RAD21 RHAG RNF139 RPS13 SRGN TAF2 TFPI TIMM9 TMEM185B TMEM43 TMEM67 WTAP

Column: 41598_2023_38681_MOESM1_ESM.pdf-347-TC2N
Caption: statistically significant increase of Myc in normal compared to tumour tissue (Supplementary file, Fig. **S1**)  Supplementary Information
Genes (25): ADAMTS9 BCL6 CATSPERG CDKN1A DCP1A EIF3J GLIPR1L2 GNL3 HRH1 HSD17B7 IL1RAP MCFD2 NGLY1 NUAK2 PABPC3 PPBP RBMS1 RNASE4 SLC39A6 STT3B TMED10 TMEM217 TMEM39A TMEM68 TTC9C

Column: 41598_2023_38681_MOESM1_ESM.pdf-347-ZNF484
Caption: statistically significant increase of Myc in normal compared to tumour tissue (Supplementary file, Fig. **S1**)  Supplementary Information
Genes (26): ABCC9 ATP13A3 CLDND1 CNIH1 DPAGT1 EAF1 EGR3 EIF3H ERO1A HILPDA HIVEP2 IPO4 MIMS1 MPIG6B MTDH MXD1 NSMAF PANX1 POU4F2 PYGL RBM12 RBM15 SNX31 SPIDR TATDN1 TIMP4

Column: 41598_2023_38681_MOESM1_ESM.pdf-348-Unnamed_0
Caption: statistically significant increase of Myc in normal compared to tumour tissue (Supplementary file, Fig. **S1**)  Supplementary Information
Genes (6): EXOSC2 FOSB GRIK3 NAB1 NDEL1 RUFY2

Column: 41598_2023_38681_MOESM1_ESM.pdf-348-EGLN3
Caption: statistically significant increase of Myc in normal compared to tumour tissue (Supplementary file, Fig. **S1**)  Supplementary Information
Genes (24): ABCE1 ANKRD40 ARL6IP6 ATF2 B3GNT5 DEPP1 E2F5 EPAS1 F2RL3 GPR3 GTPBP4 HNRNPDL IRAK2 JKAMP KLF6 MCMBP MIDEAS NUP58 PALM2AKAP2 PHLDA1 TES TGFBR2 WDR43 ZFAND1

Column: 41598_2023_38681_MOESM1_ESM.pdf-348-CGRRF1
Caption: statistically significant increase of Myc in normal compared to tumour tissue (Supplementary file, Fig. **S1**)  Supplementary Information
Genes (27): CAMSAP1 CSE1L DNTTIP2 EPB42 GOLGA6A GPD2 H3-3B HNRNPH3 ITPRIP JUN JUNB KCNE4 KDM6B MAPK1IP1L MED17 NUDCD1 PALM2AKAP2 PEAR1 PUM3 RCOR1 S1PR3 SLC35G2 SNRK SPRY1 TRMT5 ZFP36L1 ZNF706

Column: 41598_2023_38681_MOESM1_ESM.pdf-348-LMAN1
Caption: statistically significant increase of Myc in normal compared to tumour tissue (Supplementary file, Fig. **S1**)  Supplementary Information
Genes (26): ACKR3 ARIH1 BAG5 C2CD4B CEBPD DDX21 EMP1 EPC2 ETS1 FCAR FPR2 GRB10 JMJD6 KLF4 MAT2A PFKFB3 PIM3 PPP1R15A PRMT5 RLF RPS6KA5 SCNN1G SMNDC1 STT3B TTC9C VMP1

Column: 41598_2023_38681_MOESM1_ESM.pdf-348-H3F3C
Caption: statistically significant increase of Myc in normal compared to tumour tissue (Supplementary file, Fig. **S1**)  Supplementary Information
Genes (25): DPAGT1 DUSP5 DUSP6 EAF1 ETS2 EXD2 GOLGA5 IL4R LATS2 LRIG2 MIDN MLLT10 NFYA NGLY1 NOLC1 PCDHA7 RBMXL1 S100A12 SF1 SH2B3 SLFN11 TC2N TTLL11 ZNF143 ZNF462

Column: 41598_2023_38681_MOESM1_ESM.pdf-348-SNW1
Caption: statistically significant increase of Myc in normal compared to tumour tissue (Supplementary file, Fig. **S1**)  Supplementary Information
Genes (26): AJUBA CCT4 CDC42EP4 CNBP DDX3X DDX5 DUSP1 GALNTL6 HEMGN INSIG1 MID2 MTDH NARS2 OR2L13 RAPGEF1 RARA RIOK1 RPGR RPL7 SPRED2 SPRY4 SRSF7 URB2 USP36 ZC3H14 ZCCHC2

Column: 41598_2023_38681_MOESM1_ESM.pdf-348-PABPC1
Caption: statistically significant increase of Myc in normal compared to tumour tissue (Supplementary file, Fig. **S1**)  Supplementary Information
Genes (24): CHD1 CPE CSRNP1 DLL4 EGR1 EPN2 GABPB1 GPR135 HNRNPA3 KDM7A MCL1 MTERF4 NOC3L NR4A2 NUCLEOLIN PCDHB4 PCNX4 SRSF3 TCP1 TMC7 ZBTB21 ZC3H15 ZNF410 ZNF830

Column: 41598_2023_38681_MOESM1_ESM.pdf-348-FHL2
Caption: statistically significant increase of Myc in normal compared to tumour tissue (Supplementary file, Fig. **S1**)  Supplementary Information
Genes (24): ARRDC3 CCNI CH25H CLCF1 DERL1 FOXC2 HMGXB4 HNRNPK LRRC70 NCOA7 NFX1 NR4A3 PPIL4 PPRC1 PRDM10 PSMC6 PTPN12 SCN4B SLC39A9 SOCS3 SOX7 SRSF12 TAF4B TPP1

Column: 41598_2023_38681_MOESM1_ESM.pdf-348-WDR3
Caption: statistically significant increase of Myc in normal compared to tumour tissue (Supplementary file, Fig. **S1**)  Supplementary Information
Genes (25): BHLHE40 CAV1 DAD1 DDX42 DICER1 GNA13 HES1 HNRNPH1 IFITM2 INTS2 LDLR LONRF3 MAFF MOSMO NAF1 NGDN PUS3 RBMX RHOB SEMA4C TNFRSF10A TSLIG2 UBA2 WASHC5 ZNF484

Column: 41598_2023_38681_MOESM1_ESM.pdf-348-THBS1
Caption: statistically significant increase of Myc in normal compared to tumour tissue (Supplementary file, Fig. **S1**)  Supplementary Information
Genes (24): ADAMTS1 ADM ANKRD46 ATF3 EFNB2 ERRFI1 HBEGF KCNE3 KLF9 NABP1 NFIL3 NFKBIA NOG NUP153 PAG1 RAB2A SFPQ SH3TC2 SIRT1 SLC2A14 SPATA32 SPRY2 TMEM74 ZNF343

Column: 41598_2023_38681_MOESM1_ESM.pdf-348-YY1
Caption: statistically significant increase of Myc in normal compared to tumour tissue (Supplementary file, Fig. **S1**)  Supplementary Information
Genes (22): EBAG9 ECD EIF1 ELK3 FREY1 IL1B ING1 NOCT OR56B4 PRXL2C RPS6KB1 S1PR1 SH3BP5 SLC2A3 TBCCD1 TEX10 TMEM50B TRIB1 TXNDC16 WEE1 ZBTB11 ZFP36

Column: 41598_2023_38681_MOESM1_ESM.pdf-348-TFRC
Caption: statistically significant increase of Myc in normal compared to tumour tissue (Supplementary file, Fig. **S1**)  Supplementary Information
Genes (18): AGO2 CCL2 CDK17 CXCL3 EPHA8 FOS FOSL2 GPR4 HSP90B1 KBTBD2 KLF10 NIPAL2 NUP98 PTPRE SSRP1 STC1 VAPA ZNF331

Column: 41598_2023_38681_MOESM1_ESM.pdf-349-Unnamed_0
Caption: statistically significant increase of Myc in normal compared to tumour tissue (Supplementary file, Fig. **S1**)  Supplementary Information
Genes (25): ABI2 ANKAR ARID4A ATP6V1G2 BMX CEP112 DLC1 FFAR2 FRMD8 GAGE2A IL1RAPL1 IRAK3 ISG20L2 MDGA2 MORC3 PGLYRP1 PIBF1 PKD1L1 PRTFDC1 SRGAP2 SRSF1 SWAP70 TACR1 TRA2B ZNF7

Column: 41598_2023_38681_MOESM1_ESM.pdf-349-PPARGC1B
Caption: statistically significant increase of Myc in normal compared to tumour tissue (Supplementary file, Fig. **S1**)  Supplementary Information
Genes (23): ACAP2 AEBP2 ANKRD31 ANO2 ATG12 B3GALT1 BMS1 CATSPERZ COIL DOCK9 HNRNPD IER2 METAP2 OR10K2 PACRGL PHF3 PITPNC1 SFR1 ST6GALNAC1 TAF1L TIAL1 TXLNG WDPCP

Column: 41598_2023_38681_MOESM1_ESM.pdf-349-LMNA
Caption: statistically significant increase of Myc in normal compared to tumour tissue (Supplementary file, Fig. **S1**)  Supplementary Information
Genes (26): AMMECR1L AP3M2 BCL6B CCDC171 CCDC83 DHX38 DIAPH2 EIF4A1 FGFR1OP2 HNRNPM INVS MB21D2 METAP1D NOP14 OR2H2 OTUD6B PALMD PLXNA2 PNN SDE2 SHROOM4 SMTN SPEN THBD TRPM6 YES1

Column: 41598_2023_38681_MOESM1_ESM.pdf-349-TM4SF1
Caption: statistically significant increase of Myc in normal compared to tumour tissue (Supplementary file, Fig. **S1**)  Supplementary Information
Genes (27): AHCTF1 APBB2 ATAD2B CHML DHX15 DUSP12 FLT1 GGNBP2 GMEB1 GPATCH2 INHBB IRGC KDM4C LDB2 LMTK1 LYAR MAP4K4 MCF2L NAA25 NOP58 OR51I2 OR52J3 POLG2 RND1 SECISBP2 SPATA31F1 TAF5

Column: 41598_2023_38681_MOESM1_ESM.pdf-349-PPP2R2A
Caption: statistically significant increase of Myc in normal compared to tumour tissue (Supplementary file, Fig. **S1**)  Supplementary Information
Genes (26): ABL2 CATSPERD CDNF CEP72 CSF3 CST11 EPC1 FRMD3 GFOD2 HCFC2 IRF2BP2 JMJD1C JOSD1 KLHL10 LILRB5 LURAP1L MAP3K13 PDE9A PGM2L1 REV1 RFX3 SCARF1 SMC6 TLK2 WDR20 ZNF25

Column: 41598_2023_38681_MOESM1_ESM.pdf-349-DEFB118
Caption: statistically significant increase of Myc in normal compared to tumour tissue (Supplementary file, Fig. **S1**)  Supplementary Information
Genes (24): ARAP3 BDP1 CDKN2B CEP68 CLEC1A DDX50 DOT1L EPHA2 FBXO48 FUBP1 GADD45B GARRE1 GDAP1 MAFG OR8H1 SAMD8 SLC10A6 SMURF2 SP3 SPAG9 SPRED3 UTP25 ZBTB49 ZNF207

Column: 41598_2023_38681_MOESM1_ESM.pdf-349-NEK5
Caption: statistically significant increase of Myc in normal compared to tumour tissue (Supplementary file, Fig. **S1**)  Supplementary Information
Genes (27): AGTR1 ARHGAP29 ARK2N C9orf72 CHMP1B DCT DENND3 GEMIN4 KCNAB1 MYADM NSRP1 NUP85 PABIR1 PCDHGA1 PGAP1 PKD2L2 POLR3D RAPGEF5 RFX2 RFX8 RIC8B SGK1 SMC5 SPATA3 TAF5L WAC ZNF507

Column: 41598_2023_38681_MOESM1_ESM.pdf-349-TUBGCP3
Caption: statistically significant increase of Myc in normal compared to tumour tissue (Supplementary file, Fig. **S1**)  Supplementary Information
Genes (25): ABCG2 ANKRD36B ASAP1 CPSF6 DGKD DNAAF9 DRC5 EEF1AKMT3 FBXO11 GABPA HMGCLL1 HNRNPU KLF7 MAK16 NOTCH4 PIWIL2 PLK3 PSMD12 STK40 TMEM150C TUT7 UTP6 ZMYM5 ZNF333 ZNF500

Column: 41598_2023_38681_MOESM1_ESM.pdf-349-STARD13
Caption: statistically significant increase of Myc in normal compared to tumour tissue (Supplementary file, Fig. **S1**)  Supplementary Information
Genes (25): ACP7 ATL2 CCNB3 CSGALNACT2 CWC22 DIPK2B FAM219A LPL MAP2K3 MTPAP ORC2 PDE4B PLVAP POLR1B RGS5 RP1L1 SART3 SEC14L1 SHE SPARCL1 SPIRE1 TASP1 VEZF1 VPS13B ZNF496

Column: 41598_2023_38681_MOESM1_ESM.pdf-349-LOC344595
Caption: statistically significant increase of Myc in normal compared to tumour tissue (Supplementary file, Fig. **S1**)  Supplementary Information
Genes (26): APOLD1 BBS7 DIS3 ERF FHIP1B FRZB JAG1 MYCT1 MYO1B MYSM1 NOM1 NRP1 OTUD3 OTUD4 PRPF38A QTRT2 RAPH1 SBF2 SF3B1 SLC35F1 SPATA31H1 STAT5B TIPE1 UIMC1 VIPR1 ZEB1

Column: 41598_2023_38681_MOESM1_ESM.pdf-349-TAF1
Caption: statistically significant increase of Myc in normal compared to tumour tissue (Supplementary file, Fig. **S1**)  Supplementary Information
Genes (23): ADAMTS5 ATP1B2 EPGN FLT4 INTS6 KIAA1328 NOL4L PCDH17 PHOSPHO2 PLEKHG1 PMS1 POLR1E POLR3E RABGAP1 RGS9 SMU1 SRSF2 TARDBP THRAP3 THUMPD2 TMOD2 VEGFA ZNF202

Column: 41598_2023_38681_MOESM1_ESM.pdf-351-Unnamed_0
Caption: statistically significant increase of Myc in normal compared to tumour tissue (Supplementary file, Fig. **S1**)  Supplementary Information
Genes (21): ADGRG1 APBB1 CARNS1 CCRL2 CYRIA EMB FEM1B GALNT7 IL6ST JAK3 KDM5A KIF7 KLHL40 PARP9 PROK2 PTGIR RALGDS RASSF6 RNF40 SLC1A4 SLC22A17

Column: 41598_2023_38681_MOESM1_ESM.pdf-351-AATF
Caption: statistically significant increase of Myc in normal compared to tumour tissue (Supplementary file, Fig. **S1**)  Supplementary Information
Genes (22): ADGRG5 CENPA CFI DOK3 FAM177B GBP5 GDF5 HSPA14 IER5 ITIH1 JPH1 LRRC41 MAML1 MKNK1 N4BP1 PSTPIP1 RAPGEF2 SELENON SH2D3C TPSAB1 TXLNB VASH2

Column: 41598_2023_38681_MOESM1_ESM.pdf-351-ATP8B2
Caption: statistically significant increase of Myc in normal compared to tumour tissue (Supplementary file, Fig. **S1**)  Supplementary Information
Genes (19): CRLF2 DPY19L1 FAM177A1 GZMB LARP1B LRRC8B MORC4 NOTCH2 OR2H1 PCSK1 PYGM RNF2 SIDT2 SLC26A2 SLC66A1 TRPM2 UPK2 UTP6 ZNF134

Column: 41598_2023_38681_MOESM1_ESM.pdf-351-B2M
Caption: statistically significant increase of Myc in normal compared to tumour tissue (Supplementary file, Fig. **S1**)  Supplementary Information
Genes (21): BNIP5 DAW1 FEV FKBP1A FSD2 FZD8 GRM2 LIMK1 MOV10 OMD PITPNM1 PPDPF PTTG2 SAMD9L SLC35C1 SLC35G2 SLCO2B1 STK17A SYNPR WFDC1 ZNF146

Column: 41598_2023_38681_MOESM1_ESM.pdf-351-KCTD4
Caption: statistically significant increase of Myc in normal compared to tumour tissue (Supplementary file, Fig. **S1**)  Supplementary Information
Genes (20): BEND3 CASQ1 CCL17 FCRL1 GPC4 HMGB3 IRGM MAN2B2 MS4A6E NKD2 PA2G4 PMM2 PRKCSH SCRT2 SLC1A3 SOD2 SOX21 TPSB2 UTF1 YWHAB

Column: 41598_2023_38681_MOESM1_ESM.pdf-351-KIAA1683
Caption: statistically significant increase of Myc in normal compared to tumour tissue (Supplementary file, Fig. **S1**)  Supplementary Information
Genes (18): ABL1 ADCYAP1 BEX1 BIK C7orf57 CSF2 CSNK1D KIF14 PCDHB2 PNO1 SNTN TAS2R60 TMEM131L TMEM43 TREM2 USP38 WBP11 ZNF469

Column: 41598_2023_38681_MOESM1_ESM.pdf-351-KLHL30
Caption: statistically significant increase of Myc in normal compared to tumour tissue (Supplementary file, Fig. **S1**)  Supplementary Information
Genes (21): ACER3 APOC1 ARRDC4 BCAN CCDC86 CD99 CELF4 CGA CXCR2 DRC1 EEPD1 GRK3 LRRN4 PDZD8 POU4F3 PRAMEF8 PSMB2 RUMY4 SOBP TRIM21 ZNF395

Column: 41598_2023_38681_MOESM1_ESM.pdf-351-LAIR1
Caption: statistically significant increase of Myc in normal compared to tumour tissue (Supplementary file, Fig. **S1**)  Supplementary Information
Genes (20): ABCC3 ADGRE1 CELSR3 CHD7 CHML COL6A3 DMPK FAM110B FGF19 GFRA2 GPRC5A LRRC73 MACO1 NAPSA PLAC1 PRPF38A SEC16A SLC30A2 STX5 SUCO

Column: 41598_2023_38681_MOESM1_ESM.pdf-351-PAPLN
Caption: statistically significant increase of Myc in normal compared to tumour tissue (Supplementary file, Fig. **S1**)  Supplementary Information
Genes (21): BIN2 BRCA1 CD101 CD247 CLN6 CORO7 CWC25 DNAJB13 GCLM GKN1 GRWD1 HNRNPA3 IMPDH2 IRF6 NPDC1 PRDM13 SORBS2 TCL1A TM4SF4 TOGARAM2 WHRN
